Source: Rummagene, which extracts columns of genes from supplementary tables. Genes are given as human symbols even where the study used another organism, and not in the table's order.

Genes (8): RPL15, GPR176, CTNNBIP1, BSDC1, SDC3, CDCA7L, ZNF415, TPRG1L
Column: genes-12-01004.nxml--mRNA
Caption: we extrapolated the 23 most frequent TFs regulating mRNAs, miRNAs and lncRNAs in UM (**Table 2**)  The most frequent TFs regulating mRNA, miRNA and lncRNA coding genes in UM according to the most stringent parameters of VECTORCDC73COG6CREB1EPC2GABPAJUNDMAZMORC3NARFLPIKFYVERELASF3B1SOX2SP3SPI1TFAP2ATRAPPC8USF2XPO1ZBTB45ZFRZNF143ZNF791

Genes (23): CREB1, COG6, SPI1, MAZ, USF2, TFAP2A, GABPA, SF3B1, XPO1, SP3, ZNF791, CDC73, ZNF143, ZBTB45, ZFR, JUND, MORC3, TRAPPC8, SOX2, RELA, CIAO3, PIKFYVE, EPC2
Column: genes-12-01004.nxml--TFs

Paper: PMC8305227
